Paper: PMC8328456
Gene lists read by software from the paper's tables and supplementary files (Rummagene). Names were converted to human gene symbols, whatever the organism studied; row order is not kept.

Column: ECE3-11-10547.nxml--Hemiptera_group
Caption: C1C2C3C4C5C6O1O2O3
Genes (5): C2 C3 C4A C5 C6
